Paper: PMC13722285
Source: Rummagene, which extracts columns of genes from supplementary tables. Genes are given as human symbols even where the study used another organism, and not in the table's order.

Column: v1.xml-Table_1-Family
Genes (9): ST3GAL2, ST3GAL3, ST3GAL4, ST3GAL6, ST6GALNAC2, ST6GALNAC4, ST6GALNAC5, ST8SIA4, ST8SIA6
